Paper: PMC11513963 (part 4 of 6)
Gene lists read by software from the paper's tables and supplementary files (Rummagene). Names were converted to human gene symbols, whatever the organism studied; row order is not kept.

Column: pnas.2410830121.sd09.xlsx-PODO-gene
Genes (414): FIGLA KLF9 PLAGL2 ZNF24 ZKSCAN3 SOX8 JUND GATA2 RAX2 ZNF211 USF1 TFAP4 ZNF816 HESX1 TBP POU3F1 NFATC4 LBX2 GSX1 KLF16 HOXD11 POU4F3 TCF7L1 BARX1 TCF4 ZFP42 PROP1 ESR1 TCF7 HOXB7 FOXD3 ELF1 HOXA10 NKX6-3 FOXH1 NFIL3 PLAG1 TCFL5 BCL6 POU6F2 ZNF582 EN2 ELK3 CTCF ETV3 HOXB3 NHLH1 BACH2 ASCL1 ZNF189 VAX1 GFI1 ZNF135 MYCN TFAP2E RAX ZBTB32 TLX2 MTF1 NKX2-8 SOX18 ZNF449 RORA HOXB9 HNF1A CEBPA SPIC LHX2 ESRRA HOXA9 NR2F1 OVOL1 HOXB13 PAX6 MYF6 ELK1 MYF5 KLF15 RFX7 STAT3 ZNF75D SHOX KLF13 ZNF257 NR1D1 BACH1 ZNF784 FOSL1 GBX1 RREB1 RXRB CEBPD ETV1 MGA ZNF574 KLF10 FOXA1 DMRTC2 TCF7L2 BARHL2 NKX2-5 PHOX2B MEF2D MEOX2 OLIG2 POU6F1 SOX12 ELF3 HES1 SOX2 THRB TBX1 DMRTA2 ISX SATB1 HNF4A DBP FOXI1 IKZF1 HLF TFEB GCM1 GATA4 POU2F1 FOXE1 NFIA ZNF610 POU3F4 DLX6 RFX4 NRL IRF2 DMRT3 HOXB2 ZNF140 HOXD10 CEBPG KLF14 POU2F2 E2F8 PAX2 ELK4 NFYA ZEB1 TEAD1 UNCX CLOCK HNF1B ZNF454 ZSCAN4 SREBF2 THAP1 PRRX1 ZNF143 ZNF652 TBX20 EGR4 CREM NKX2-2 SP5 BATF3 NR2F2 CREB3L4 PRDM9 ZNF768 BATF IRF7 PAX5 TBX2 KLF11 ETS2 HINFP VENTX TBX21 LHX9 ZSCAN29 ATF7 FOXP2 MLXIPL TCF3 SMAD5 USF2 ZNF416 BHLHA15 ZNF331 SP3 ELF4 REST ALX3 ZNF684 ZNF410 BHLHE41 KLF5 TBX5 GCM2 TCF12 TFAP2B ZBED2 MSX2 FOXO6 TBX18 HES6 SRY ZIC5 TBX4 GMEB2 CREB1 ZKSCAN5 E2F3 SNAI3 POU4F2 FOXL1 SOX21 E2F7 ONECUT1 FOXO4 HOXB8 ZSCAN31 KLF4 FOS NEUROG2 ATF3 ZNF282 ZBTB33 IRF3 ZNF530 PBX2 LBX1 POU3F2 PATZ1 GABPA BNC2 GLIS1 NFIX NR3C1 ZKSCAN1 ZNF317 RELB FOSL2 HOXC8 TFCP2 NFIC HES5 TEAD3 TFE3 SP1 PAX3 TFAP2C FEV ZNF343 RFX3 SPDEF SIX1 ATF6 ETS1 ETV6 HOXC9 ONECUT3 SOHLH2 SP9 SOX9 TEF NKX6-2 FOXK1 ZNF76 ETV7 STAT1 FOXP3 MEF2B ATF4 RXRG HOXC10 SP4 HOXB4 TCF21 INSM1 RFX5 POU1F1 KLF3 ZNF460 ZNF701 EGR2 HOXD4 TBX15 JDP2 NR4A1 PBX1 NR5A1 TBR1 CDX4 ZNF680 ZNF692 HOXD9 TBX3 CUX1 SP2 HIC2 KLF7 PROX1 HOXB6 MEIS3 JUNB MSANTD3 NR4A2 PPARD EBF1 REL ELF2 DUXA VEZF1 SOX13 LMX1B NEUROD1 SRF FOXN3 ZNF274 MXI1 MYBL2 ZBTB12 ETV2 NFYB HOXA7 ZNF708 TFAP2A TFDP1 ZNF324 TEAD2 ZNF667 TGIF2 RBPJ KLF6 ERF MLX CUX2 SCRT2 MNX1 BSX RFX1 ZBTB26 ZFP14 NFKB2 SPIB NFE2 ZNF675 EOMES TBXT ZNF214 KLF1 PHOX2A ESR2 ETV5 NFYC FLI1 SOX15 HOXC11 SOX10 TP73 EHF MSX1 ZBED1 ZNF707 ZNF93 OSR2 ZBTB14 ZNF281 ZNF148 BCL6B LIN54 GBX2 ZIM3 MYOG HIF1A TEAD4 HOXD8 NR3C2 ZNF669 RARA E2F4 NR2F6 SMAD3 BARX2 OVOL2 ETV4 MEIS1 PRDM1 SNAI1 IRF6 SP8 SOX4 ISL2 SOX14 TWIST1 ZNF417 ATF2 MITF EGR1 DMRTA1 MEIS2 POU4F1 RELA MIXL1 ARGFX ZNF384 YY2 ZBTB7A RARG FOXB1 RUNX3 ZNF263 MAFK NR2C2 ZNF8 HES2 ZNF740

Column: pnas.2410830121.sd09.xlsx-ENDO-gene
Genes (195): ATF6 NFKB2 EHF ELK4 FOXA3 MEIS1 ETV5 IRF2 USF2 ZNF680 MYOD1 SPIC FOXD2 ZBTB26 FOXP2 TFEB ZNF281 ETV2 MYF5 SOX9 SRY MEOX2 NR3C1 MZF1 FOXC2 HSF1 RREB1 PROX1 GABPA FOXD3 FOXA2 BHLHE22 SREBF1 TEAD2 MNX1 FOXC1 PHOX2A MYCN ZNF76 MAZ ATF2 TFE3 FOXP3 JUND ZBTB7A HSF2 TFEC NR3C2 VEZF1 BATF PAX2 ZKSCAN5 FOXL1 ATF7 FOS NR2F2 NHLH1 ZSCAN4 BACH1 YY2 SOX4 HSF4 DBP ETV3 FOXE1 JDP2 ZNF143 SOX14 RXRG XBP1 TEAD3 ELF2 BHLHE41 IRF7 MAX LBX1 BNC2 GMEB2 SOX13 THRB FOXO4 FOXP1 MEF2B RFX5 POU6F2 ZBTB18 FOXK2 ELF1 BATF3 ZBED2 NFE2 ZNF528 BACH2 NKX6-1 CTCF MLX ELF3 ZFP14 FOXD1 IRF8 SPDEF CREB1 ELF4 CREB3 LHX6 SRF ZSCAN29 NFYB BHLHE40 KLF16 NFKB1 JUNB GLIS1 KLF14 HEY2 JUN ATF3 IKZF1 HEY1 SPIB CEBPG ZNF740 ZNF263 FOXB1 SOX15 SREBF2 MEF2C ZNF382 ZNF384 SOX8 TEF CREM NFYA ETV4 ERF FOXI1 ELK3 PRDM9 SOX2 NFYC E2F7 ZNF707 ETV6 TEAD1 FOSL2 E2F8 REL ETS1 IRF4 ATF4 MYC CREB3L4 IRF3 FOXO6 FLI1 GFI1 KLF9 HAND2 ETV7 SOX10 RFX2 USF1 ELK1 FOXK1 MEF2D IRF5 CTCFL TBP KLF1 IRF9 FOXN3 NFIL3 ZNF416 FOXF2 KLF10 FEV IRF6 RFX3 NFATC4 MAFK RFX1 KLF17 RBPJ ETV1 OVOL1 RELA MLXIPL FOSL1 MEF2A SOX18 ARNT2 ETS2 FOXG1 FOXA1 MITF

Column: pnas.2410830121.sd09.xlsx-FIB-gene
Genes (452): PAX2 ZNF610 MEF2A ZNF331 VAX1 JDP2 ATF4 HLF HOXD10 MYB PBX2 ELF4 PAX9 HINFP ZNF707 SOX15 ZNF343 ZIC4 TFAP2E CDX1 ZBTB33 JUND TCF7L1 SP8 TFAP4 SPIB MGA NEUROD1 NR3C2 POU6F1 EGR4 ZNF85 KLF7 BARX1 NR2F1 BATF LIN54 ZFP42 KLF12 BHLHE41 EVX1 FOXH1 RXRB INSM1 JUNB DMRTC2 E2F3 ELK3 HOXB9 HOXB8 CEBPA E2F2 ATOH7 ETV2 FOXK2 HSF1 FOSL2 NFYC ZNF76 KLF3 TBX4 NFYB DMRT3 BARHL1 ARGFX PKNOX2 CDX2 GLI3 NR1D2 SP1 MNX1 RUNX2 HEY2 MIXL1 TFEC BATF3 TFE3 FEV NFYA HOXC10 THRA PAX5 LMX1A SOX12 EGR2 ZBED2 ZBED1 HSF4 HOXD11 MEIS3 SP4 RXRG ZSCAN31 HOXB6 JUN IRF5 MAX SMAD3 SCRT1 RORA CUX1 NR4A2 ZNF816 POU3F4 KLF6 HOXC9 DBP IRF6 FOXG1 NKX6-3 SATB1 TEAD3 KLF17 MZF1 ZNF549 FOXC2 FOXD3 FOXC1 ZSCAN29 CREB3L4 FOXI1 TBX15 IRF4 GATA2 CEBPE HOXB4 RELA MITF FLI1 OTX1 DLX1 CEBPB FOXF2 ZNF701 HNF1B ARNT2 NR6A1 ATF7 KLF14 ZNF257 KLF4 PITX3 HNF1A FOXA1 SRY ZBTB14 SREBF2 MAFA ELF2 ZNF317 NR5A1 MSX1 MYF6 HOXD8 RFX7 ZNF652 BNC2 TBX3 MEF2C ETV1 MLX NR4A1 HOXD12 HNF4G NR1I3 RFX1 ZBTB6 ZNF8 NKX2-5 DUXA ZNF282 EMX2 ZNF281 TFAP2A POU1F1 VSX2 HOXA10 HOXB3 HES7 DMRTA1 E2F8 TEAD4 KLF13 ZBTB18 ZFP14 ZNF574 PLAGL2 BHLHE40 GABPA CREM HAND2 ZNF667 BSX PLAG1 FOXO4 FOXB1 HMBOX1 USF2 FERD3L RARG ZNF140 EBF3 HEY1 DLX6 ZBTB26 ONECUT3 SOX14 ERF ZNF135 PHOX2A ETS2 ZSCAN4 NR3C1 ELK4 POU5F1 MNT ZNF143 RELB GATA6 TFAP2B ZNF24 CUX2 FOXA3 PRDM1 ELF1 ZNF382 ZNF16 RFX3 KLF16 ELK1 ZNF768 ZBTB12 ZNF148 ZBTB7A ATF3 NOTO ZNF136 ZBTB7C POU2F1 POU6F2 HOXC4 LBX1 IRF3 ZNF341 TBX2 NR2C1 ZNF684 ZNF189 FOXK1 TBP GLIS2 ZNF324 TFEB RFX2 STAT3 BACH1 ETV3 MSC MSX2 NR2C2 ZNF75D FOXD2 KLF5 IRF2 FIGLA KLF15 STAT1 PAX1 IKZF1 RARA OSR2 ETV5 HIC2 FOXD1 POU5F1B FOXL1 ETS1 GLIS1 E2F4 KLF11 ZIM3 ZNF530 IRF8 OLIG3 ZKSCAN5 ZIC5 ETV7 MEF2B GFI1 CTCF ZNF410 TFCP2 GCM2 IRF9 ZNF214 SOX21 HNF4A MYOG MYBL2 FOXP3 PROP1 DMRTA2 ZIC1 RHOXF1 POU2F3 ZBTB7B EGR3 HSF2 KLF2 HOXA9 PROX1 HOXD9 ETV4 ZKSCAN3 SCRT2 TBX5 NFE2 EBF1 TBX1 SP2 FOXA2 BHLHE22 ZNF416 ZNF692 TEF MYC MTF1 EVX2 GATA4 TWIST1 HOXA6 BARHL2 DPRX RREB1 SRF ZNF418 ZNF354A NR2F2 MEOX1 TCFL5 VEZF1 ONECUT1 POU3F3 PHOX2B MLXIPL EHF SIX2 REL ZNF384 ZNF263 ZNF93 SPDEF SP9 HOXC12 PAX4 SPIC FOXN3 RORB HOXC11 NFATC4 SREBF1 HES1 ETV6 MAZ MEIS1 PPARD NR1I2 ZNF675 HOXA7 GATA1 ZNF582 CREB3L1 ZNF274 E2F6 ZNF354C RFX4 ISL2 ZNF708 CREB3 TFDP1 NHLH2 BACH2 SP3 VENTX ZNF740 HES5 NKX2-3 RBPJ MAFF MXI1 GATA5 CDX4 FOXP2 SP5 SMAD2 MYF5 ZNF680 FOXP1 MEF2D BCL6B NFATC3 FOXO6 NFKB2 HOXC13 MEIS2 HOXB13 CEBPD ZNF460 RARB FOXE1 LHX6 ZNF528 KLF10 SOX2 CEBPG ASCL1 ZNF682 PRDM9 TFAP2C FOSL1 NEUROG2 TEAD2 ZNF320 USF1 VSX1 ATF6 EGR1 SOX10 YY2 BCL6 E2F7 THRB RFX5 KLF1 ELF3 HOXD4 TEAD1 RUNX3 OTX2 ZNF454 FOS PBX1 KLF9 TRPS1 PATZ1 MSANTD3 CTCFL NHLH1 SOX18 LHX2 IRF7 EN2

Column: pnas.2410830121.sd09.xlsx-Myel-gene
Genes (234): KLF17 NR2C1 BHLHE23 HOXA4 CEBPB TBX4 ZNF417 MLX TCF21 MLXIPL NFIC ZFP14 ETV7 REL HOXD8 PATZ1 MAX KLF1 ATF2 CEBPD IRF9 SP2 RELB ETS1 BHLHE40 BATF3 TWIST1 SOX10 ETV1 BHLHA15 ZNF740 ELK3 ERF DPRX BACH2 JUNB ZNF263 ZNF211 TBR1 CREB3L1 SPIC MYCN CREB1 CTCF ZSCAN29 ATF7 ZNF701 OLIG1 TCFL5 EHF JDP2 PKNOX2 DBP SRF ETS2 HSF4 TFEC ZNF341 BNC2 ZNF281 MAFK POU4F3 CREM MZF1 JUN SP4 PLAG1 NFIX ZIM3 NFYB NFIL3 PAX5 MAZ HOXB7 MYC ETV3 TGIF2 TEF CREB3 ARNT2 NFE2 IRF3 USF2 BHLHE22 ONECUT1 NFYA POU2F1 HNF4G NR3C2 FOXB1 DUX4 TGIF1 CEBPA ELK4 KLF4 SREBF1 GFI1 SP1 TFEB GLIS2 FLI1 RXRG FOS ZNF257 FOSL1 ZNF16 SP9 IRF2 CUX1 ETV4 ELF1 GABPA FEV HEY1 ESRRB FOSL2 FOXD2 MEF2D SREBF2 CEBPE ETV5 TFCP2 KLF10 HOXB8 ZNF143 ELF2 IRF6 RELA GSC2 RREB1 NR3C1 CTCFL ZBTB26 STAT1 RFX2 BCL6B BATF SPIB ELF3 RORA POU4F2 ELK1 DMRT3 VENTX JUND BARHL1 FOXC2 CEBPG SOX21 RARA KLF7 ZNF574 IRF8 NHLH1 GATA1 USF1 ETV2 XBP1 MNX1 TFAP2C BHLHE41 SPDEF VSX2 TGIF2LY ZNF530 MEF2C ELF4 HSF1 NR1D2 GMEB2 STAT3 ONECUT2 MEF2B ZSCAN31 DMRTC2 SP5 MEF2A ATF4 ZNF354A PRDM9 TFE3 KLF5 ZNF707 KLF16 TFAP4 ZNF76 OLIG3 MITF ZNF384 TBX5 TFAP2B VSX1 IKZF1 SOX9 CDX1 RBPJ VEZF1 MEIS2 PRDM1 TGIF2LX RFX3 BACH1 THRB YY2 TCF7 NFKB1 HOXA5 ZNF140 BCL6 ZKSCAN5 KLF2 POU3F3 ATF3 ZNF784 ETV6 NFATC3 PROP1 TBX19 ZBTB33 FOXE1 ZBTB7A ZNF549 MYF6 DMRTA1 PHOX2A RFX5 POU4F1 NFIA OLIG2 NFYC NRL NEUROG1 CREB3L4 ATF6

Column: pnas.2410830121.sd09.xlsx-Bcell-gene
Genes (376): HNF4G MYB PAX9 E2F6 NR3C1 NFIX GCM1 RHOXF1 BSX ZNF24 PITX2 POU5F1B BNC2 ELF3 NR2F6 ETV4 TBP LMX1B TCF3 MITF STAT1 SPDEF RFX5 ZNF257 JUNB E2F4 KLF2 OVOL2 ELF1 HSF2 ZBTB14 NFIB NR4A2 ATF3 POU1F1 RFX1 ETV5 BHLHE40 HOXB4 NR6A1 LHX6 MAFK ZNF143 POU4F2 GBX1 FOSL2 ELF2 ONECUT3 PAX4 KLF6 HOXD4 IRF3 RFX7 IRF2 POU3F3 ZNF667 EVX1 TCF7L2 ZNF136 EGR2 NFIL3 SOX9 HINFP CDX2 MAFA RUNX3 ZNF460 NR3C2 TGIF1 HOXA7 E2F1 SOX15 FOXG1 ZNF530 ETV3 ETV1 TEAD1 SOHLH2 REL ZNF449 ZNF135 ZBTB7A MYBL1 FOXE1 TFEB USF2 ATF2 NFKB1 FOXA1 MYOD1 TFCP2 POU3F1 ESRRB USF1 ZNF680 SIX1 SOX18 TBX4 IRF4 ETS1 TFAP4 ZNF528 SNAI3 CREM EGR4 SOX8 HEY2 HOXD3 MYOG PPARG IKZF1 NR1I2 HOXA6 ZNF16 SP9 MYF6 NFYB FEV TFDP1 ELK1 FOS RREB1 NKX2-4 ZNF410 TBX19 ETS2 MEF2B EGR3 BCL6B FOXD2 RELA HOXC11 ZNF211 NFKB2 ZNF354C SIX2 HOXC13 TCF12 EGR1 RUNX2 BCL6 MEIS3 ERF FERD3L ARNT2 SREBF2 E2F3 ZNF692 PAX1 NR2F1 RXRB MSC RXRG IRF5 NR4A1 BHLHA15 PBX2 GATA1 DUXA HNF1B ZBTB6 HLF CEBPB NFYC EN2 ZBED2 ZNF454 HOXA5 IRF9 PLAG1 HOXB3 NFYA ZIC5 NKX2-3 VAX1 ZKSCAN5 POU2F1 MYF5 ZIM3 ESX1 SP2 SPIB HNF1A ATOH7 SREBF1 SPIC ZNF76 NR2C1 NR1D1 SP8 ELK3 LIN54 SP3 FOXA3 STAT3 OLIG3 MEF2C POU2F2 MNX1 ELK4 NFIA ZNF701 SNAI2 ETV2 POU5F1 POU2F3 CREB1 FIGLA RORA MEOX1 PROX1 CUX1 ELF4 ETV7 HOXD11 TCFL5 SMAD2 CREB3L4 BATF3 GATA6 TFE3 JUN ZBED1 NEUROG2 BATF CTCF ZNF331 NR1I3 RORB HIC2 GBX2 KLF17 ZBTB33 PRDM1 HNF4A POU4F1 RFX4 ZEB1 TEAD4 TBXT HOXC4 RFX2 ZNF382 GMEB2 HES7 GCM2 LHX5 GFI1 HOXD9 ZNF320 HOXB5 TFAP2B MAFF NR1D2 FOXP1 TFAP2C GRHL2 ZFP57 PBX3 DPRX GATA5 GSX1 DLX1 HESX1 DMRTC2 MNT IRF7 BACH1 SATB1 CEBPG ZBTB26 FOXN3 NR2C2 TBR1 HEY1 POU4F3 OVOL1 MLX FLI1 MEIS1 HES2 ZIC4 ETV6 THRA ZNF85 ZNF93 PHOX2B ZNF281 TFEC PROP1 FOXD1 NKX2-2 PITX1 ZNF682 RFX3 ISL2 HOXA1 SNAI1 SRY TFAP2E PLAGL2 NEUROD1 MTF1 BHLHE41 ZNF549 PAX5 REST MLXIPL RAX CEBPD HOXB13 HAND2 HOXA2 JDP2 ZNF574 FOXD3 CREB3L1 POU3F4 TGIF2LX KLF16 NKX2-5 TBX2 ZNF263 INSM1 GLIS1 SOX13 CEBPA SOX21 NKX2-8 ZNF189 PAX2 THAP1 PPARD ZNF768 TCF4 KLF13 TFAP2A HES6 MSX1 ZBTB18 POU3F2 ZNF684 TBX1 TWIST1 FOXK2 NHLH2 TCF7L1 MSX2 ATF7 XBP1 TLX2 TBX21 ZNF317 THRB FOXK1 SRF OSR2 EHF KLF11 TBX5 RBPJ E2F8 ZNF354A MEIS2 ASCL1 KLF15 NOTO ZBTB32 ZSCAN4 ZNF784 JUND GABPA ZNF274 E2F7 PITX3 BACH2

Column: pnas.2410830121.sd09.xlsx-Tcell-gene
Genes (449): ONECUT3 NFIX NR2F1 SPIC DLX6 ZKSCAN5 DUXA TBX1 PRDM9 ASCL1 PKNOX2 POU2F3 ONECUT1 EVX1 MSC KLF11 OVOL2 BHLHE41 POU3F1 ARNT2 POU5F1 HNF1A RHOXF1 FOXD3 ZSCAN29 PAX1 HAND2 HSF4 FOXD1 PATZ1 ZNF680 ZNF135 RARB ELF1 HES1 MAF OLIG1 HOXA7 E2F2 TCF12 CEBPE ISL2 BATF3 RXRG CEBPB TCF3 LIN54 SRF SOX21 VSX2 CREB3L4 SOX8 MYC BCL6B MLX ZBTB7A TFEB ZNF382 GATA4 ZNF263 POU3F4 ZNF93 PAX2 ETV2 MYF6 KLF13 GCM1 E2F7 NFE2 MEF2B ZBTB12 ZNF320 TFAP2A FOXG1 SOX2 FOXC2 ZNF449 ZNF16 USF1 ZNF669 FOXF2 FOXL1 BNC2 TFAP2B FOXN3 MSX2 ELK1 SOX14 MEIS2 IRF2 SPDEF HNF4A CLOCK NR2F2 ETV1 POU6F2 NR1D2 USF2 LHX5 TCF7L1 NOTO THRB SOX4 SREBF2 RBPJ CEBPD FOXI1 TCF21 ZNF418 MNX1 BATF ZNF211 GLIS3 GBX2 DMRTA2 PITX3 ZEB1 FOXO6 OLIG2 HOXD4 RFX2 PHOX2B ZNF460 OLIG3 GRHL1 NFIA TEAD1 MYOD1 TFAP2C NR2C2 MAZ ETV3 TP53 MAFA MAX SP1 SPIB DMRTC2 RFX1 FOXK1 ZNF143 TEAD4 ZFP42 FOXO4 EGR2 TBX21 ZNF354C SOX10 POU4F1 TBX18 DMRTA1 TCF4 KLF2 TP63 ETV6 ZNF582 GABPA KLF3 ZNF675 ONECUT2 POU1F1 TRPS1 MYB PLAGL2 SNAI2 FOXP2 MAFF SOX15 ZNF354A HES7 ETS2 ZNF684 PAX9 NKX2-2 NR1D1 POU2F2 HNF1B TWIST1 ZNF610 RXRB POU4F2 GATA6 STAT3 TBP FOXA1 PAX5 JUND TFDP1 GLIS1 NEUROD1 MEF2D ZNF416 KLF4 MEIS1 DBP NEUROG1 HOXC9 FOXB1 FOXC1 SNAI1 HOXA1 ZNF454 FLI1 ZNF343 ZNF701 HOXB9 CREB3L1 SCRT1 THRA IKZF1 ZBTB7B NR2F6 SP4 ZNF341 MLXIPL ETV4 PLAG1 IRF6 ZNF257 LHX9 HES6 RUNX2 RARA ZNF148 POU3F3 NR3C2 VAX1 HOXB4 ZBED2 CUX1 ATF6 SOX12 HIC2 ZNF692 JUN BARX1 RREB1 ZNF784 ELK4 NR5A1 IRF5 GFI1 CTCF ELF3 VSX1 ZNF768 RORC ZBTB18 RFX3 ZNF189 CEBPA RELB BHLHE40 PRDM1 MSANTD3 POU5F1B KLF12 BHLHE22 FOXH1 HOXD8 TBX5 SNAI3 ZIM3 HOXC4 ETV5 MAFK HOXB3 ZNF281 RAX NFYB SRY JDP2 KLF7 ZBTB26 SMAD3 NFYA VEZF1 E2F1 HMBOX1 GRHL2 SATB1 RAX2 NEUROG2 ZNF76 ZNF740 KLF9 TFCP2 TBX4 OSR2 ISX STAT1 NKX2-3 TBXT FOXP1 HOXA6 IRF3 HOXB7 HIF1A FOXD2 KLF16 SP9 FIGLA MEOX1 MITF IRF7 ZBTB6 IRF9 HOXC13 MTF1 CDX4 ETV7 MEF2C ZNF574 GMEB2 NFATC3 HEY1 FOXA2 PBX2 TFAP2E KLF5 KLF10 TFEC SREBF1 NFYC MYCN HNF4G TEAD2 PAX3 ZBTB32 ZNF214 ZNF324 SOHLH2 PAX4 GATA5 HINFP IRF4 ESRRA SOX9 PPARD EMX2 EVX2 RORA SP2 FOXE1 TCFL5 HSF2 FOXA3 ELF4 ZBTB33 PPARG EBF1 DLX1 CTCFL ZFP14 ZNF410 TCF7L2 ERF TLX2 ESRRB LHX6 FOS REL RFX5 HOXB6 KLF17 KLF6 BHLHE23 ZNF528 EN2 CDX1 FERD3L OVOL1 ZSCAN4 ZNF384 TFE3 NR6A1 ZNF317 GATA2 IRF8 FOXK2 HOXB8 MSX1 NR3C1 ELK3 ZNF682 SIX1 ZBTB14 HEY2 NR4A1 MNT MEF2A ZNF530 HOXD11 SP8 BCL6 PROP1 ATOH7 NFATC4 SOX18 CDX2 NRL KLF1 DPRX ELF2 E2F8 EBF3 ETS1 HOXD9 CREB3 EGR4 BACH1 GLI3 NFIC PITX1 EGR3 BARX2 HOXA10 LHX2 HOXB13 NR1I3 FEV EHF JUNB FOSL1 FOXP3 ATF2 POU6F1 HES2 UNCX ZNF24 E2F6 FOSL2 SP3 SP5 HESX1 TFAP4 BACH2 NKX6-1 SOX13 RELA HSF1 TEF EGR1 MZF1 NHLH1 CUX2 BHLHA15 KLF14 KLF15

Column: pnas.2410830121.sd09.xlsx-FAT-gene
Genes (501): CREB1 MYCN CEBPE SOX2 CEBPA MLXIPL ETS2 ELF1 SMAD2 ISL2 OTX1 MYBL1 PAX5 ZNF211 NR2C1 ATF7 JUND RFX7 PPARG MEIS2 LMX1B ZNF136 MLX TRPS1 ONECUT3 NFIB KLF12 TGIF2LX ZNF140 EBF1 RARB SIX2 SREBF1 HEY2 DLX6 NR2F2 EBF3 SOX18 LHX2 PDX1 ZNF449 POU6F1 ZNF331 HES7 MZF1 NFKB2 DBP RXRB ZSCAN31 RUNX3 HIF1A SCRT2 NFKB1 ZNF85 CREB3 FOXD1 ZNF768 CREM ZNF189 CEBPD ZNF684 PRDM1 TBX2 OSR1 POU3F2 VEZF1 TP73 FOXA3 TBX21 ZNF148 NRL HOXD12 ZNF784 NR1D2 ZNF574 GATA4 HOXD4 PATZ1 SOX10 HOXB5 KLF15 KLF5 HOXA1 MEF2C CEBPB GRHL1 HOXD8 TCF7L2 ZBTB32 NR1D1 ELK1 FOXG1 RARG TEF ZNF214 EGR2 GSX1 ZNF341 GABPA TBXT MYBL2 FOXE1 HOXC9 OLIG1 USF2 HOXD9 MAF TBP ZNF530 ELF2 E2F8 STAT3 ZBTB7A FEV TFAP2B HESX1 RORC NHLH1 ELF4 ZNF320 NR2F1 FIGLA SOX4 JUNB SREBF2 ZBTB7C HNF4G TBX19 IRF8 ZBTB18 ZNF582 SP1 ETV2 ETV3 TBX15 FOXI1 RELB SIX1 SP8 LHX9 GSC2 BACH2 MEIS1 ZKSCAN3 DMRTA1 HOXA10 ELK4 PROX1 SOHLH2 SPDEF TEAD2 MNX1 ATF2 VAX1 RORB CUX2 RORA NKX6-2 NOTO JDP2 GCM1 ONECUT1 ALX3 PAX3 HOXB9 TEAD4 FOS MSC KLF14 YY2 TBR1 FOXK1 HOXB13 TGIF2LY HAND2 FOXC2 POU6F2 MTF1 SOX15 ZNF143 GMEB2 MYF5 ZFP42 NR3C2 ZIC4 OLIG3 HSF1 STAT1 THAP1 ZBED2 GSC PAX2 VAX2 POU3F1 SHOX ZNF460 TEAD1 MAFF ELK3 MYOD1 SOX13 ESRRB BARX2 TGIF2 ZNF454 CDX4 HOXD11 E2F7 OTX2 LBX1 NFIX E2F4 FOXA2 TP53 TCF21 BARX1 SNAI2 ZNF410 ZKSCAN5 FOXA1 LHX6 TFAP2E TP63 IRF9 PHOX2B OLIG2 ETV5 ZSCAN29 ATF3 FOXD2 BATF3 TFAP2A BHLHE23 BARHL2 FOXN3 SOX12 SNAI1 SATB1 GATA2 SP9 ISX POU5F1 FOXD3 REL FOXO6 PBX1 HES6 TFCP2 HOXB8 ELF3 NHLH2 SOX21 HOXD10 CEBPG NEUROD1 ZBED1 IRF4 ZBTB12 GATA1 THRB RXRG RFX3 NFIC FOXP2 NR6A1 RBPJ REST TEAD3 ZFP14 TCF3 HMBOX1 ZNF667 RFX5 RARA ZBTB14 CUX1 E2F3 FOXB1 HSF4 HES1 E2F6 ZBTB7B ATOH7 NR2C2 ZNF263 MEF2B PITX3 FOXP1 GATA5 HOXC8 IKZF1 BSX LMX1A ZIM3 NR4A1 BCL6B NKX2-4 GLIS1 KLF4 ZNF528 HSF2 HNF1A PKNOX1 ZNF8 BHLHE22 DUX4 BHLHA15 IRF5 ZNF682 ZNF384 MEIS3 FOXP3 NEUROG2 HIC2 POU5F1B ETV6 POU1F1 NR4A2 MEOX1 NFATC3 HOXC11 SOX9 CLOCK CREB3L1 EN2 POU2F1 NFIA GBX2 UNCX POU2F2 TFAP2C MAFK ESR1 NR3C1 HOXA7 ZNF354A ETV1 HOXA4 MYF6 HOXC10 JUN PRRX1 ZNF652 PAX4 RFX4 ZNF16 BNC2 FOXF2 NFYB EGR4 NEUROG1 PROP1 MAZ ZNF708 ATF4 SP3 ZNF740 ESRRA CREB3L4 HEY1 ZBTB26 NFYC HOXB4 FOXC1 PAX1 HOXB6 RHOXF1 NFATC4 RUNX2 ESX1 SOX8 GFI1 MEF2A RAX PHOX2A XBP1 NKX2-2 TFAP4 TFE3 SOX14 EVX2 HOXD3 ZNF416 ETS1 POU2F3 SP2 TCF4 ZNF24 CDX1 SCRT1 E2F2 EHF BATF ZSCAN4 IRF2 ZNF549 SPIC ZNF680 NKX2-3 HOXA2 ZNF816 MEOX2 HOXB3 ZNF669 BHLHE41 HOXC4 KLF17 FOSL2 RAX2 EOMES NFYA ZEB1 IRF7 CTCF ZNF343 ARGFX ATF6 MYC KLF6 ZNF382 THRA LHX5 CDX2 HOXA6 LIN54 DRGX MITF SRF BACH1 SNAI3 ZNF418 TCF7L1 FOSL1 ZNF135 PAX9 FERD3L VSX1 PLAG1 ZNF354C EVX1 POU3F3 PLAGL2 TLX2 KLF11 NR5A1 KLF13 MIXL1 GBX1 SP4 GLI3 KLF3 ETV4 NKX2-8 MGA SP5 ZNF317 BCL6 TCF12 FLI1 MEF2D PBX2 NFIL3 PAX6 ARNT2 ZBTB6 MAX HNF1B RELA ASCL1 TWIST1 HNF4A FOXL1 HES2 NFE2 FOXO4 HOXB7 INSM1 TFEB NKX6-1 HLF ZBTB33 LBX2 ZNF257 FOXK2 ZNF75D MYOG SRY POU3F4 IRF6 ZNF281 RREB1 VSX2 ZNF707 GATA6 EGR3 ESR2 ZKSCAN1 PRDM9 DMRTA2 ZIC5 ZNF701

Column: pnas.2410830121.sd10.xlsx-PTS1-gene
Genes (570): LHX2 E2F1 PAX9 HOXC8 HIC2 SIX1 HOXA5 BHLHE22 ZKSCAN5 TFAP2C BARX1 TGIF2LX ALX3 BARX2 ZKSCAN1 TP63 HNF1B HOXD9 ZIC1 ATF6 FEV SIX2 MEF2D MAZ FOXK2 DPRX MYCN PBX1 NEUROD1 MEIS1 LHX9 ZNF417 SOX8 ZNF680 FOXD2 THRB NR2F6 PPARG MAX ZNF93 DUXA NFATC3 NFKB2 OVOL1 DMRTC2 FOXB1 PBX3 DMRT3 KLF15 ZNF574 ZBTB33 EBF3 ZNF343 TFCP2 NKX2-2 LBX2 BCL6B HNF4G JUNB ZKSCAN3 GSC ELF2 HNF1A HEY2 NKX6-2 ZNF143 ZNF707 SP1 HOXC9 DRGX ETV4 GSX2 BCL6 FOXF2 KLF17 SP2 JUN JDP2 ZNF460 FLI1 ZIC5 SPIC GLI3 TCF12 ZSCAN4 TCF4 ZBED2 THRA MEF2B MEF2C BARHL2 SOX9 CUX1 TGIF2LY EGR4 TCF7L2 OLIG2 EGR1 FOXH1 FOXC1 BNC2 ONECUT1 BACH1 E2F4 HOXD8 NKX2-5 POU4F2 ZNF257 ATF2 ZNF140 TBX18 NEUROG1 ZNF76 NKX6-3 ZNF549 IRF4 GATA4 POU3F2 SMAD2 PROP1 FOXG1 LIN54 IRF2 CEBPE CEBPA ZNF416 ZNF282 MGA TEAD3 NEUROG2 NFKB1 RREB1 ZNF16 ZNF24 SREBF2 JUND LMX1B INSM1 HOXC10 TBX21 MLX TCF21 ZNF320 FOXO6 TP73 OTX1 HOXA10 ELK1 ZNF8 MSX2 ZNF341 GATA1 GSC2 NFIB TFAP2E NFYB TBX4 HIF1A SP3 ETV2 FOXA2 SOX10 IRF3 GSX1 KLF4 KLF5 STAT1 MSX1 ISL2 TBX5 ZNF667 ZNF675 SRY E2F6 HSF2 DLX6 MYF5 KLF3 USF2 VENTX SOX14 SCRT1 ZNF530 RFX5 TEAD2 MNX1 MAFA NOTO RELA MEOX1 MLXIPL IKZF1 RFX3 ZBTB32 TBXT RARG RXRB HOXD12 GBX2 RHOXF1 FOXE1 RORB TFAP2A LBX1 RFX1 ATF3 HNF4A FOXP1 LMX1A GATA2 ZNF669 OLIG1 CREB1 OSR1 MYB HOXC12 SRF HOXA7 TRPS1 TBP PKNOX2 CREM ZNF582 MYF6 SNAI3 MAF TGIF2 ZNF528 TBX20 TBX19 SOX15 TCF3 HOXB2 SP4 MYBL2 ZNF708 HEY1 GATA6 ZNF610 ZNF768 PITX1 PAX1 NRL LHX6 ZIM3 ZNF214 HOXA1 HAND2 SOX18 PAX3 SOX4 NR3C2 PPARD ZFP42 GRHL1 EGR3 NKX2-8 POU5F1B PRDM1 ELF1 PKNOX1 MSC ESR1 ZNF652 ETV1 ESRRB PLAGL2 TFAP4 TCF7 ZFP14 POU2F1 POU3F1 ZBTB26 PHOX2B FOXN3 IRF5 ZNF449 POU3F4 ATF4 EN1 POU2F2 IRF9 NKX6-1 TWIST1 SPIB TBX15 FOXC2 KLF16 SOX2 KLF1 ETV5 ELF3 MEF2A TFEB HOXA2 CDX4 IRF6 PITX2 REST NFIL3 TFEC CREB3L4 KLF11 NKX2-3 TP53 NR1I3 CDX2 EBF1 SMAD3 NHLH2 ZNF317 PROX1 CDX1 ETS2 GLIS3 SP5 IRF8 POU1F1 RORA BARHL1 POU3F3 HSF4 FOXP3 ZBTB7A RBPJ HOXC13 PRRX1 ISX XBP1 ASCL1 RXRG SP8 CREB3L1 FOXK1 TGIF1 PDX1 NFYA HESX1 FOXI1 ZNF816 SATB1 ZFP57 EVX1 MEIS2 POU6F2 DMRTA2 KLF2 BHLHE41 KLF14 KLF9 HOXA6 FIGLA RFX2 TBX1 STAT3 YY2 MYC NFIA BSX VSX2 PBX2 HOXB6 FOXD1 EMX1 ZNF701 IRF7 HOXB3 GMEB2 KLF13 RELB MYOD1 ZNF384 ZNF410 ZNF148 USF1 ZNF331 OSR2 ONECUT2 ELK3 TEAD4 ZBTB6 MSANTD3 ZNF263 ZNF784 TBR1 ZNF211 NFATC4 ZNF281 HOXB7 TBX2 E2F8 TFAP2B GCM1 HOXB5 ZIC4 ZNF382 NFIX POU4F1 NFYC FOXP2 VEZF1 ZNF682 ONECUT3 EGR2 RAX2 ZNF324 EHF MTF1 ZNF135 POU6F1 ZNF418 GCM2 NR2F1 NFE2 TBX3 ESR2 ZBTB12 RUNX2 UNCX ETV3 FOXA1 EMX2 HOXC11 KLF6 ZNF85 ZBTB7C SPDEF BHLHE40 SOX21 OLIG3 MIXL1 HOXB13 POU5F1 EN2 TCFL5 LHX5 FOS SCRT2 NR5A1 ZNF136 GATA5 ZBTB18 KLF10 ETS1 HES1 NHLH1 KLF12 E2F7 SP9 CEBPG HSF1 ATF7 ZNF354A FOXA3 MEIS3 ESRRA ARNT2 DMRTA1 MYOG ZNF189 OVOL2 BACH2 CEBPD CREB3 NR3C1 SNAI1 HOXD3 ZEB1 SHOX RFX7 ETV7 GLIS1 SREBF1 DLX1 PAX4 NKX2-4 MZF1 HOXB9 TFE3 NR1I2 SOX13 MITF HOXD10 ETV6 VSX1 RARA HLF ZNF454 BHLHA15 KLF7 CTCFL TEF HOXD4 ZSCAN31 CEBPB E2F3 RFX4 MXI1 FOXL1 SOX12 ZBED1 TFDP1 DBP ESX1 HOXD11 ZSCAN29 POU2F3 ARGFX PRRX2 MEOX2 TLX2 NFIC GBX1 ZNF740 NR2C2 CUX2 FOSL2 MYBL1 POU4F3 ZNF354C EVX2 HOXC4 REL DUX4 MNT RAX SNAI2 FOXO4 PITX3 RORC HMBOX1 FOSL1 RUNX3 THAP1 OTX2 PLAG1 VAX1 HINFP TEAD1 NR6A1 ZNF274 ELK4 BATF3 GRHL2 ZBTB7B HOXB8 ERF ZBTB14 GLIS2 HOXB4 PATZ1 HOXA9 PRDM9 ZNF684 ATOH7 GABPA CTCF GFI1 ZNF75D ZNF692 HOXA4 FOXD3 BATF ELF4 PHOX2A RARB BHLHE23 FERD3L EOMES VAX2

Column: pnas.2410830121.sd10.xlsx-PTS2-gene
Genes (484): FOXL1 CEBPA ZFP42 ZNF282 ZSCAN29 TEAD1 ZNF341 OVOL1 MYB GATA5 NFYB HOXB8 FOXB1 VSX2 FOXA1 SPIB GSX2 ZNF384 ZNF528 FEV KLF1 HOXA6 KLF15 NFIB NKX6-2 MAZ ZKSCAN5 MSX2 GLIS1 RELB OTX2 SOX18 THAP1 NR3C1 GSC2 POU2F2 GATA2 ZNF281 HSF2 ETV7 SNAI3 KLF9 KLF2 TEF ZNF76 BSX VSX1 RAX TRPS1 TBX15 TWIST1 HOXC10 NR5A1 RFX5 ETV2 NFATC3 DPRX PPARG SOX8 SOX4 HOXD9 TFCP2 POU5F1 ZNF263 ZNF418 OLIG1 CEBPB IRF2 ZNF382 ZNF416 TFAP2E SOX13 HAND2 GATA1 FOXE1 FOXK2 LHX9 TEAD4 E2F6 MAFA ASCL1 USF1 BHLHA15 TGIF2LX ZNF257 ZBTB7A POU4F3 MEIS2 POU5F1B HOXC11 ZNF652 BHLHE41 PAX4 HOXC9 NR4A1 FOXH1 MYF5 PITX2 ZNF135 RUNX3 EGR2 HOXD12 HOXA4 MEF2C LMX1B RFX4 PITX1 CTCFL FOXA3 ZNF343 FOXO6 SMAD2 ZNF530 LBX2 NKX2-2 ARNT2 ZNF768 ETV5 PBX1 ETV6 SIX1 RXRG ZBED1 EGR3 ZBED2 HESX1 MAX FOXI1 ELK1 ZSCAN4 OSR1 NFIL3 HOXB2 PRDM9 CEBPE SHOX ZNF93 MNX1 PRRX2 EMX1 ATF4 ZNF449 HOXD8 ZNF692 FOXP1 MYF6 EGR4 GSX1 IRF8 NKX2-3 ZNF682 HOXB6 SCRT1 TCF21 NKX6-1 EOMES ZNF574 CEBPD ZSCAN31 OVOL2 BARHL1 HOXD11 ZNF680 GCM2 NHLH2 ZNF708 ZNF8 NHLH1 GBX2 HINFP ISX LMX1A FOXD2 TBX3 HNF4G SOX15 SOX21 CEBPG GATA4 THRA RAX2 EGR1 NR3C2 GATA6 POU2F3 MSC TFEB ETV3 RXRB DLX1 MSX1 TCF3 LHX5 FOXF2 MYBL1 ISL2 NOTO SOX2 ZIC1 POU2F1 FOXP2 TBX18 TFAP4 HNF1B HOXA2 ZNF610 FOXO4 ALX3 ZNF410 MZF1 NFATC4 KLF17 GSC TBX2 FOXC2 MEF2A NKX2-8 GRHL2 TCF12 SP8 MITF KLF11 ZNF454 ZNF740 BHLHE22 UNCX DMRTC2 TFAP2B NEUROD1 EVX1 CTCF NFIC HOXA9 BARHL2 LBX1 ZBTB14 SP1 PLAG1 ZIC4 POU1F1 VAX1 ZNF707 ETV4 TCFL5 NR1I2 PBX2 STAT1 FOXA2 PLAGL2 ZNF136 ZBTB7B ZNF211 NFIA MYBL2 PAX2 TBX21 TCF7L2 PAX3 DMRT3 SCRT2 TBR1 TGIF1 FOXD3 ZNF75D SPIC FOXG1 ZNF16 POU3F1 HOXB5 MEF2D TBX20 PAX9 MEF2B HMBOX1 HNF1A HOXA5 LIN54 VEZF1 TEAD2 KLF6 MNT DUXA GLIS3 E2F7 RUNX2 BHLHE40 ELK3 GBX1 KLF3 ETS1 LHX2 ZNF675 MXI1 GCM1 EBF3 ZNF140 ELF4 ELK4 MLX FOXD1 PKNOX2 ZNF189 POU6F2 GLI3 TLX2 REST PROX1 ELF2 TBX19 SATB1 SPDEF LHX6 USF2 PRDM1 MEIS3 POU4F1 KLF5 DUX4 ZNF143 ARGFX ZBTB12 KLF16 ZBTB7C ZNF24 TFE3 SOX12 HOXB4 HOXA1 ZBTB33 HOXB3 OSR2 ZIM3 HOXA10 MLXIPL TGIF2 ZNF331 ZNF669 BARX2 NFYA ZFP57 IRF5 ZNF701 TEAD3 SNAI2 PITX3 PPARD ZNF354A CUX1 HES1 MEIS1 TFAP2C KLF4 GRHL1 DLX6 GLIS2 CDX4 MYOD1 HNF4A TBXT MEOX1 ZNF549 FOXC1 ZNF324 MEOX2 FERD3L MGA ZIC5 ETV1 ZBTB6 TBX4 CUX2 ZNF214 HOXB13 NR2F6 PROP1 EBF1 TBX5 FOXN3 ZKSCAN1 YY2 ZEB1 SOX10 HOXA7 THRB MIXL1 SP5 SREBF2 MYOG ZNF320 HOXD3 POU3F2 CDX1 HSF1 MYCN RARG ZNF582 DBP ATOH7 DMRTA1 HOXC4 RHOXF1 SP3 DRGX RARB PDX1 HSF4 NKX6-3 MTF1 ZNF354C IRF9 HOXB7 PHOX2B SOX9 NR2C2 TBX1 ZFP14 NFYC MYC DMRTA2 ZNF274 PAX1 MSANTD3 OLIG2 NEUROG2 RREB1 ESX1 FLI1 SIX2 IRF7 POU4F2 ZNF667 HLF ZBTB18 IRF6 RFX7 POU3F3 HOXC8 NR2F1 EN1 TFEC NKX2-5 NKX2-4 NFIX EMX2 SOX14 POU3F4 PHOX2A E2F8 FOXK1 ZBTB32 ONECUT3 ZKSCAN3 KLF13 OLIG3 HOXC13 POU6F1 IRF3 HOXD4 PRRX1 ZNF417 HOXD10 ONECUT2 TFDP1 FOXP3 ERF CDX2 HOXC12 ZBTB26 ZNF317 ONECUT1 HOXB9 RBPJ SRY VAX2 EVX2 ZNF85 ZNF460 TFAP2A TCF4 ZNF816 IRF4 SREBF1 SP4 ETS2

Column: pnas.2410830121.sd10.xlsx-PTS3-gene
Genes (366): POU3F1 LMX1A RAX FOXD3 EGR2 YY2 SREBF2 KLF10 VSX2 MYBL2 SOX12 E2F6 NFIB RORB ZNF135 HOXB2 KLF6 NR2C1 IRF2 FLI1 TCFL5 KLF1 JDP2 EVX2 ZNF257 SP8 TFEB CEBPE ETV4 CTCF LHX5 HEY1 CEBPD LHX2 ZNF93 ZNF320 MITF HOXB6 HOXD11 MIXL1 OVOL2 ZNF449 PAX4 RXRG MEF2A VAX2 NR2F2 MSX2 HNF1B HOXD10 GATA4 TBX20 SATB1 POU3F3 RAX2 ERF TBX18 NEUROG2 KLF13 MAFA KLF16 E2F7 SP1 TFDP1 CEBPG PHOX2B KLF4 SP3 SOX14 DPRX PBX1 MYB MAX ZFP57 ESRRA HOXD4 TFEC STAT3 NHLH2 HOXB4 ZNF16 DUX4 MEIS2 ETV6 TBX19 PRRX2 SP4 MNX1 HOXC8 PROP1 NFATC4 TEAD3 TFE3 HOXB5 NR1D1 EGR4 HOXD12 HOXC4 HOXC9 ETV2 NR2F1 PROX1 BATF NFIA ELF3 ZNF76 HOXA2 PITX2 NR1I3 CUX2 STAT1 LIN54 CREM NEUROD1 DLX6 ZNF143 LBX2 CREB3L4 MEIS3 MEOX1 HOXD9 THRB UNCX GBX1 IRF7 MYC NFATC3 ZNF354A ZNF701 POU4F2 BATF3 SRY NFIX GABPA HOXA6 ISX CDX2 VSX1 TFAP2C ZNF331 ZFP14 ELF1 OSR1 ZNF354C POU1F1 ZNF667 ELF2 SOX2 GSX1 ELF4 SPDEF PPARD MYCN ZNF768 NFYC OVOL1 SPIC PAX9 ZNF136 NKX2-2 NFIC JUN TEAD1 USF1 SP5 NKX2-3 IRF9 FOXC1 BNC2 TCF3 IRF3 PRRX1 SREBF1 FOSL1 TFAP2E PITX1 ELK4 ZNF24 DMRTA2 MEOX2 SHOX ZBTB7C PAX3 BACH2 RBPJ POU5F1 EGR3 FOS ELK3 SNAI3 HOXA4 MEIS1 MNT RHOXF1 FOXF2 POU4F3 ETV3 ARNT2 ZNF140 ZBTB33 SP2 OSR2 PBX2 HOXC13 HNF4A ETV5 VAX1 PAX2 GBX2 HOXB13 ETS2 KLF5 MLX ATF2 RFX7 LMX1B RORC HMBOX1 USF2 HSF2 BARX2 EBF1 ZBTB7A ZNF263 ZIM3 ZNF214 GSX2 PHOX2A FOSL2 ZBTB26 ARGFX HOXC10 KLF11 ZNF8 LHX6 SOX18 NR2C2 BARHL1 JUNB ZNF454 NKX6-1 POU6F1 PRDM1 SOX9 NFYA POU3F2 ZNF148 NKX6-3 REST ASCL1 ATF3 RORA NKX6-2 GATA6 MAFK ESX1 NFYB ZKSCAN5 LBX1 KLF3 E2F1 HESX1 BHLHE41 FERD3L KLF2 CEBPB RUNX3 SOX8 NR4A2 TFAP2A TFAP2B HOXB3 SP9 GATA2 DRGX HNF4G BSX HSF4 TCF21 CTCFL HOXA7 ETV7 ZNF669 KLF7 ETS1 EGR1 BACH1 OTX2 ZFP42 CEBPA FOXC2 HOXA10 HES6 ZNF610 IRF5 DMRT3 IRF8 CREB1 ZNF528 ZSCAN31 HOXC11 ZNF384 MAF PDX1 LHX9 ZNF211 NKX2-4 ATF4 SOX15 ATF7 ONECUT3 TP53 JUND ZNF460 MLXIPL ESR2 FEV TRPS1 HOXB9 MEF2C HEY2 DMRTA1 ALX3 FOXB1 NR4A1 TEAD2 BHLHE40 TEAD4 NR1D2 KLF9 EMX2 HOXA9 ZNF652 ONECUT1 TCF12 ELK1 PITX3 HSF1 POU6F2 TLX2 HNF1A KLF14 ZNF343 KLF15 DUXA BARHL2 RXRB GATA1 CUX1 NR1I2 IKZF1 PAX1 HINFP POU3F4 POU4F1 E2F8 IRF4 NOTO BHLHE22 PAX6 KLF12 NR2F6 ZNF574 ZBTB14 MSX1 NFE2

Column: pnas.2410830121.sd10.xlsx-FRPTC_PEC-gene
Genes (460): THRB ZEB1 NKX2-4 EGR1 NKX2-3 NKX6-2 SCRT1 KLF13 PAX4 BARHL2 ZNF148 TEAD1 KLF3 TBX5 ZNF382 TBX18 HOXC12 BCL6 GLI3 TBX1 ZBTB32 ZIC4 GRHL1 FOXD1 SOX14 MSX2 PAX5 CEBPB RORC SMAD5 KLF10 SP4 TCFL5 MAX MEF2C LBX2 TFAP2B TBX3 DPRX MLXIPL HOXB3 ZIM3 POU5F1 TEAD2 RFX7 DMRT3 ZNF574 ATF3 TP73 TBX2 YY2 FOXP3 EGR3 JDP2 NFYA JUND ZNF669 NFATC4 PITX1 POU2F3 HOXA9 NKX6-1 FIGLA SRF ZNF416 MITF ZBED2 GSX2 IRF4 ZBTB26 VEZF1 MEF2D CTCF ETV7 IRF2 NEUROG2 IRF8 HIF1A PBX3 NR1D2 ZFP14 CUX1 SOX15 REL BACH2 SP2 HSF4 ZNF281 RXRG TBX21 PATZ1 SREBF2 NHLH1 MSX1 LHX6 ZNF549 ELK3 E2F7 MAZ FOXP2 TLX2 ZKSCAN1 HOXD4 HOXD11 TFAP2E PAX9 MEF2B MGA CDX4 ZNF460 HEY1 JUNB TBX19 TCF4 TFAP4 CEBPG TRPS1 RFX3 SP1 BARX2 GFI1 DMRTA2 IRF3 NR6A1 OTX2 LIN54 NFKB2 GATA6 SP9 ESRRA HES5 HNF1B CDX1 FOXK2 POU3F1 ETS2 HOXA7 SMAD3 TCF7L1 HNF4G MEF2A HSF2 MEIS1 PHOX2A MYB FOXI1 MYCN EGR2 LMX1B SOX18 RORB SOX8 MAF CREB3L4 ELF2 ASCL1 GATA5 SHOX MAFA FOXC1 HES7 KLF7 PROX1 VAX1 RELA FOXD3 ZSCAN29 POU2F2 ZNF140 ZNF75D JUN TBXT POU4F3 ZNF320 MEOX1 FOXN3 KLF2 FOXE1 USF2 TCF7 ELF4 SOHLH2 KLF16 GATA2 CREM ZNF667 ZNF263 FOXF2 FOXC2 HOXA6 KLF5 DMRTA1 GSC2 E2F6 BHLHE41 NKX6-3 KLF9 SP8 SNAI1 PHOX2B FOSL1 CREB3L1 ZBTB6 MYOD1 EOMES CREB1 HOXA2 HOXB7 MNT GATA4 BATF ZKSCAN3 HOXB13 ZFP42 TBX4 RAX2 RREB1 HAND2 POU4F2 ZNF16 HEY2 RXRB SP3 ZNF274 FOXP1 DMRTC2 ZNF76 NKX2-8 NR3C2 ZBTB12 NFIC SNAI2 ZNF675 TCF7L2 NR4A1 HOXB8 HOXB9 EGR4 ZBTB7A GLIS2 ISL2 SMAD2 LHX9 TEAD4 RAX ESR2 TCF12 GMEB2 CREB3 STAT3 GSC KLF15 HOXA5 HOXD12 HOXC10 TBR1 TFCP2 POU3F3 HOXD10 RARB MTF1 FOXA3 MLX VAX2 ZBTB14 NFYC FOXH1 HOXA10 OVOL2 SP5 OSR2 ZKSCAN5 IRF7 HNF4A XBP1 HOXB5 CDX2 ZNF707 HOXD9 SOX4 KLF17 POU6F1 EMX1 ZNF143 ATF4 ZNF257 ONECUT3 RFX2 KLF6 BARHL1 TP53 PITX2 LHX2 NFIA CTCFL HNF1A BACH1 ZNF582 TWIST1 RARG TFAP2A ISX MAFF TBX15 ZNF768 ZBTB33 BATF3 OLIG1 FOXO6 RFX1 OVOL1 ELK1 DRGX FOXK1 FLI1 E2F8 EN1 MEIS2 SRY HOXC9 NR1D1 TFDP1 RELB ZNF684 SOX21 TFEC RFX4 MYC TEAD3 ATF6 PAX6 CEBPE TCF3 NR2C2 ESX1 FOXG1 SOX13 ZNF682 PRDM9 ZIC5 USF1 BHLHA15 GLIS3 PAX2 ZNF530 MYOG ZSCAN31 ETV2 IRF5 ESR1 ZFP57 POU1F1 ZBTB7B FEV SNAI3 IRF6 ZNF701 DUXA NR2F2 ZIC1 PDX1 GRHL2 ARNT2 TFAP2C NR2F1 KLF11 EHF NFYB PRRX1 HOXB4 HESX1 ZNF331 NR1I3 VSX2 HIC2 ZNF341 HOXC11 MYBL1 NFIB NFIX ETV5 FOXA1 PROP1 HSF1 GSX1 MZF1 FOXA2 GATA1 HOXA1 SPDEF PLAGL2 HES2 PAX1 SREBF1 ZNF610 NEUROG1 SOX10 HOXC13 ARGFX GLIS1 RFX5 ONECUT1 NR3C1 CLOCK NR4A2 MAFK TFE3 ATF7 MYF6 ZNF317 RBPJ ETV4 FOXB1 FOSL2 FOXD2 HOXD8 E2F3 PBX2 VSX1 ATF2 SCRT2 BNC2 GBX1 POU3F2 STAT1 ELK4 NOTO NFE2 KLF12 PKNOX2 ZNF93 MXI1 HOXB6 NHLH2 ZNF354A FOXL1 NFATC3 ZNF384 HES6 ETV6 BHLHE40 ZNF740 PKNOX1 FOXO4 RARA FOS IRF9 ETV3 SATB1 ETS1 IKZF1 ZNF816 SPIB ERF HINFP PPARD NFKB1 SPIC KLF14 TFEB
